Gene lists read by software from the paper's tables and supplementary files (Rummagene). Names were converted to human gene symbols, whatever the organism studied; row order is not kept.

Genes (11): AOX1, CPA4, CXCL8, DNMT1, FGF19, GAPDH, GNG2, GUSB, MRM2, SCARA5, TMPRSS2
Column: 41419_2024_7156_MOESM1_ESM.pdf-3-Unnamed_0

Paper: PMC11531574
